Paper: PMC12654851
Source: Rummagene, which extracts columns of genes from supplementary tables. Genes are given as human symbols even where the study used another organism, and not in the table's order.

Column: metabolites-15-00697.nxml-Table_2-Position
Genes (17): TACR2 MYRF TRAF5 TMEM106B PUM3 TAS2R40 SMARCA4 SCN2B TRAM2 TMEM132C FADS2 TMEM258 MLLT3 SLC24A3 MEDAG GLP2R FADS1
